Paper: PMC10214506
Source: Rummagene, which extracts columns of genes from supplementary tables. Genes are given as human symbols even where the study used another organism, and not in the table's order.

Column: oc2c01317_si_003.xlsx-Sheet1-GENE
Caption: oc2c01317_si_003.xlsx
Genes (1868): MYH9 IRAK1 C8orf82 GOLGA3 SIRAL2 SPECC1 ISCU RPL12 RAB18 MAP1B PRDX4 ARMC7 SF3B5 PDE12 SRR ATP5PD RARS2 RPL32 CTSD TBCC RNF7 MYH10 NDUFA10 ORC5 KIF7 C2orf69 DPH2 RABL3 PSMA1 ILKAP RPLP1 ESRRB ALDH18A1 NKIRAS2 ARHGEF11 SMC1A TJP1 PSAT1 RPS6 PFAS EDC4 ZFP36L1 PLPBP PKN1 TNPO1 PDE4DIP PTBP1 FXR2 CKB PDXDC1 CLIC4 GPKOW PSMG1 GATD1 CAND1 GTF3C2 MYO18A PPP4R1 PSMB5 CLTB LSM14B DIDO1 SERBP1 RTN3 UPF2 MLH1 DDX5 ERBIN PDIA4 SF3A3 PSMD7 LARP1 DSTN CERT1 PRC1 CDK5 MED7 CUX1 DLGAP1 IFT27 QSER1 TSEN15 BAG3 MAD2L1 SARNP BRD8 COG2 RO60 STX2 CORO1C PSMA7 RBMXL1 MMAA CCDC85C AVEN RB1CC1 PSMD8 METTL3 RNF214 MVB12A VHL LDHA COPB2 HNRNPA2B1 HNRNPM MTCL1 CEP135 LAMTOR5 ZNF608 RANBP1 SNRPE PRKRA SDHC NOC2L PARP4 ATP5PO TXNDC5 ZNF217 DLG1 DLGAP4 HNRNPA1 ARMC1 POTEF PPP2R1A SEMA3D PCK2 NSUN2 RAN ATXN7L3B PSMC6 CCDC25 ERI3 MRRF MID1IP1 GBF1 UBE2O CAPZB POP7 RIF1 FKBP8 RABGGTB TCERG1 PAICS TIMCC ZFAND3 THOC6 PAPPA ETFB RAPGEF1 GYS1 ADRM1 RFC5 CAST MPHOSPH6 CKAP4 P4HB ZNF444 GPATCH3 CARMIL1 VPS51 PEX19 NEBL EIF2S3 MAP7D2 NAPA LRPPRC TBCB ZGPAT PEX1 CNBP PFN2 MTFR1L CSTF2 SRP9 CLIC1 RBM5 TAF5 UBOX5 EPRS1 AS3MT EEF1A2 SF3A1 RBM6 SMCHD1 HUWE1 MMUT ID4 ANKLE2 RAVER1 AMPD2 NDUFB1 FNBP1 PDLIM7 MCMBP MGRN1 CDK4 HPCAL1 GTF3C1 KIF1A CLNS1A TOMM34 KIFC1 SLAIN2 HSPBP1 ABHD14B PHF10 LARS1 MIF SNIP1 HNRNPL SMNDC1 EIF4E3 AKAP9 TANC2 ABCF2 CCN2 FHL1 HDAC1 YWHAQ TCEA1 NR4A1 IDH1 F2 CASP7 CDC123 ZNF830 ARHGEF1 TRUB1 BKGD SYNE2 RELA KLC2 CTBP1 NUDT16L1 TPRKB GLO1 AP3M1 NUP188 CIAO2B PALS1 SPTY2D1 TSLIG3B PPIA HIGD2A MTFR1 RBM22 UBE2K HDAC8 PPP2R1B BLVRA PPM1E SYNCRIP STRN4 AK6 HNRNPDL RPL10 ZNF8 MRPS31 CPSF3 NSMCE4A R3HDM4 C9orf78 ATXN10 NUB1 LAMTOR4 C9 GCDH THOC2 SOD1 ASPSCR1 UBR5 IDH3G HAUS6 NUP88 RABEPK HARS2 GADD45GIP1 MTO1 STAT1 MGMT PPME1 ADGRB2 NTPCR PRPF19 ACADVL RBM17 NOL4L ZNF114 PITHD1 SLIRP EIF2B1 FKBP4 CIAO1 NARS1 DCAF16 SDSL UBE2G2 HDLBP LYPLA1 NAA10 SRI CCT3 NASP MPI ACAA2 CBX8 METTL16 RPS20 BLOC1S5 SPAG5 AFTPH SPTAN1 PFDN5 TXLNG THUMPD3 PPP1R10 TARDBP METTL13 CCDC50 OSGEPL1 ACADSB EIF4A1 TCF20 FADD STIM1 PLEC ANLN CCT7 PYCR3 UNC45A SNX16 GTF2E1 SUCLA2 APC TXNDC17 RBM15B RAP1GDS1 HECTD1 ALDH1B1 DCTN1 ARF5 NUP155 ZNF579 ANKRD10 CCAR1 CHURC1 RNF169 ZSWIM9 ARMC6 AARS1 SLBP POLD3 RNF114 EID1 PDCL PPP5C CTSB PPFIA1 NUP35 ARFGAP3 TUBA1C RRAGC TAF4 CSTF3 HMMR TRPT1 VCP LSS NUP214 EDC3 PRKD2 NUDCD2 PPP1R18 EIF3M AKT2 HMGCS1 UBXN6 ATP7A CHERP DYNC1H1 RPS8 SURF6 MCM3AP CDC5L TPI1 SNX2 EXOSC3 CHRAC1 UBTD2 INTS13 RCC2 SAP30BP MVK NUMB DDX21 ETHE1 PPP4R2 KHSRP MKLN1 TNIP1 NMD3 KIF11 RSBN1 PCBP2 TRAPPC5 FHL2 EIF3E LAP3 BTAF1 C14orf119 CDR2 SH3GLB2 R3HCC1L EEF1B2 CTBP2 IKBKG SRSF9 TSPO MIS18A SH3PXD2B CSE1L AFDN DARS1 CSTF2T SNRNP70 ARID2 ILK BZW1 PTGES3 GMPPB HNRNPH2 FIP1L1 AKAP8 RAI1 ME2 NPAT FAM114A2 APP MRPL50 SNX27 VPS26B PUS3 CPOX PAXBP1 NFIX PRKCI TBC1D13 GART CCT8 IMPDH2 NUP160 CASP2 PLOD3 RPS17 PDIA6 GABPB1 MAP1S INA AHSG CITED2 VPS26C CDKAL1 ALG13 PSMC5 CAMSAP1 FN3KRP WNK3 EIF5B USP11 GEMIN4 ABCF3 TIGAR IRF3 COX6B1 MAEA TPM4 TBC1D9B GEMIN2 GRWD1 MAP2K2 CRACD ZNF346 MLST8 ARL4A DUS3L DUS2 RPRD1A PPP1R35 VARS2 ACSF3 HADHA CDCA2 ATP6V1A EIF3K PAFAH1B3 NDUFS1 THNSL1 SEC23IP ARIH2 DCLK2 KPNA4 ROCK1 CDK2 CNOT12 PDHA1 POLR2A LONP1 GNG12 NEK9 CACUL1 TRAFD1 GID8 RDH13 NUP62 C1orf35 RAE1 CFAP418 ERP44 RELCH RBM39 EIF4G3 MRPS30 PRPF6 MTHFD2 ANKS1A BRF1 HNRNPK SLC7A6OS NDUFS5 BORCS6 TBCE ARF4 UIMC1 KIF13B CISD2 ZC3HAV1 GRB2 PRKAR2A RNF187 KIAA0513 RBM14 LRSAM1 GOLGA4 PRMT5 GEMIN5 PSMC4 GCSH GSR SAR1A COPG2 RAB23 ETF1 C19orf47 CARS1 DIS3 ADAM23 ANGEL1 PUS1 KEAP1 DCTN4 CAPN2 GLUD1 GRPEL2 GLRX3 NUDT9 TSC22D2 TPT1 EXOC6B NDUFAF7 RPL23 SCAF11 TUBA8 COG5 SDCBP RTF2 YWHAZ PTPA SUCLG1 SDE2 RNF2 RSL1D1 KATNA1 DAZAP2 ANKRD54 AGAP3 TK1 HGH1 GBA1 PANK4 MORC3 CAMK1 NCDN ADO IPO5 UBAP1 AIP ZNRD2 PGLS NMRAL1 HNRNPA0 TRIM33 HSP90B1 MDM4 LUZP1 ZFAND6 BPNT1 RPS3A ATG4B HSPA4 CEBPB RIMKLB STOML2 ADISSP IARS1 HDHD5 LRBA MAF1 PLOD1 RDH14 TFG MEPCE POLA1 GRIPAP1 GTSF1 CELF1 DDX17 CLPX PEF1 GSDME ACOT13 PAWR UQCC2 ZNF658 SCRIB NEK4 PRKAR1A PITPNB BOLA3 INTS9 SORBS3 GSTP1 WASHC4 NUP153 TRIOBP SWAP70 DACT2 RCAN3 ITM2C UBE2L3 ARHGEF2 PMPCB BOD1L1 DMAC2 PGM2 CARD8 RPN1 NIP7 GCAT GIT1 MRPL42 RPL14 PEPD ACOX1 TBC1D22A CALCOCO2 CEP68 LGALSL UBL7 PSMA2 PSMD13 NUP205 SHMT2 SPART MICOS10 CCDC28B CAAP1 SF3B1 CCDC97 SGTA PAPSS1 ACAD8 PAFAH1B2 DNAJC7 GLS EFNB3 HMG20B PHF5A NUP133 MSTO1 KNOP1 GDI2 CORO1B API5 GATD3 DUT NEK7 LRRC1 FGFR1OP2 DNM1L ELP5 COQ3 GMPPA CCT5 USP47 PGM3 SPG21 DOCK7 ACTL6A POLR2I CEP131 PSMF1 NIBAN2 PPP2R5D UBQLN4 POLDIP3 CKAP5 LUC7L3 SAMHD1 ERP29 MTG2 STK24 SLC4A2 CDC34 BAG2 AHNAK GLRX ADK ZFAND5 PIK3R2 ZC3H4 RRS1 AIFM1 BICD2 SKA3 SKP1 MDH2 BRME1 UPF1 EARS2 ATRX RNF40 PSMD2 DNAAF5 LIN28B GJA1 EXOSC1 CIZ1 PPP1R14B SRP72 RRBP1 VGLL4 CUEDC1 MAT2A PCNA WDR55 GNB2 EIF1 MICAL3 ZFP64 THOP1 HPS6 ATXN2L LGMN RFC2 NARS2 NIPSNAP1 SOX2 COMT AKAP11 PKM ASMTL STXBP4 C3orf38 AKT1S1 DCTN2 DENND4C VAPB ESYT1 C5orf22 FXR1 TUBA4A ACTR3 TRMT61B SPC25 MIPEP MRPL39 FANCG ATP6V1G1 VDAC1 VPS35 ZNF598 RAB3GAP1 DHX15 UCHL1 USO1 YME1L1 WIPI2 STK39 ACIN1 PSMG4 LANCL2 HAUS1 GTSE1 UQCRC2 PYCR1 NRBF2 BLVRB PRDX3 STK25 RUVBL1 HNRNPD NDUFS6 CDC25C NHP2 PBK MED17 NPM1 HBQ1 INTS6 SRXN1 YWHAE MCM4 MED25 RAB34 KANSL3 TIMM10 CIAO2A PRMT1 RIMOC1 NSMCE2 MECR UBA6 RAB21 PYURF NTMT1 DPYSL5 N4BP1 SNU13 TOP2A PPP6C TOMM70 RTN4IP1 SNRPC PGM1 ID1 DDAH2 APBB2 KDM3B TTC4 ATP5F1A PDCD6IP CCT4 ADAT3 USP7 PPM1G ZNF597 DLGAP5 ASRGL1 NCAPH SPTBN2 ABCF1 CAD RPL27A PEG10 GET4 HNRNPH1 XIAP PTCD3 UROD TANK RNH1 ZC3H11A CS NPM3 IRF2BP2 USP5 HYOU1 RNMT OTULIN TIA1 ZNF318 GNA13 AKAP17A DSP ZMYM2 NLRP2 SRSF7 UTRN LAMTOR3 TRIP12 RRP9 GOLGB1 SAP130 GAMT HSDL2 UNK ACLY WRNIP1 CBFB HDAC6 DPYSL2 IPO7 MTX2 DNAAF2 LAMTOR2 ATPAF1 CARM1 CCDC14 PGD CASP6 NUBP2 MRM3 GLE1 MED13 PRDX1 UGDH GPI SETD2 HSD17B4 CASP8AP2 MTHFD1 SUMF2 HARS1 CLPP CBX1 SARM1 GNAI2 ECHS1 TMLHE CRLF3 NSF HNRNPU TBC1D4 ANP32E GLCCI1 OLA1 NUSAP1 PSMD14 LYAR PDIA3 TACC3 PKN2 POLR3E DCPS PSMD4 SHMT1 EEF1D ERC1 TUBB6 RPS21 SND1 PGAM1 NUDT6 AHCYL1 DFFA DDB1 CD320 ARHGDIA ORC4 SMC2 DCTPP1 PYGL EPS15 ABLIM2 MCM3 PGPEP1 AAK1 EFTUD2 WDR1 SLC25A24 L2HGDH CPPED1 HDGF PUM1 TWF1 FYCO1 SHTN1 DIS3L HINT1 DARS2 PPCDC COMMD6 TMOD3 TSLIG2 SNAPC2 DDX6 AKAP1 SNX6 LANCL1 PEAK1 TIMELESS MBNL1 KANK2 HINT2 SH3GL1 SRRT GBE1 YLPM1 IMMT BABAM2 GFPT1 PHAX LMNB2 SNAPIN LRRC59 SPAG9 LEMD3 MYH14 TASOR TRIP13 EXOSC7 MRNIP FLNA ALDH7A1 PELP1 RANBP9 COPS7B PPA2 TCOF1 ZNF428 OAT SF1 CDC42EP4 APBA2 ZC3H14 PLEKHG1 DYNC1LI2 PASK ILF2 CSRP2 IPO8 STAU1 TIAL1 ANKFY1 SARS2 EIF1B PREP GCN1 SNX1 RPL30 CCM2 NUTF2 MRPL14 UBAP2L CAT SCP2 EIF2B2 MYL6 MAPRE1 CTTN NCOR1 URI1 PQBP1 ABRACL LRRFIP1 TADA3 HS1BP3 KCTD5 HSPA8 POLR2C FNBP1L DOHH EEF2 RPL8 C17orf100 USP19 NIPBL AJUBA RPL36 CHTF8 MACROD1 NUP107 MTCH2 DPH6 ATG16L1 ARL3 GNPNAT1 VPS4B MIA3 GATM EFHD2 RFC3 NUMA1 TSN GATB TP53BP1 WTAP TXNL1 RPS12 DYNC2I2 SAP30 PARN THOC3 HNRNPA3 UROS RPS11 GPSM1 CIP2A MRPS27 PRAF2 PLCG1 MDN1 RNF113A HSPH1 RPP40 PRKAB2 TEX9 KATNAL1 BAG1 ACTN4 LCORL VARS1 ECI2 TPGS1 RPAP2 YWHAG CELF2 MRPS6 CALR TARS2 CSDE1 MBIP BCL10 NCBP1 PSMD9 PSMA8 NUBP1 CD2AP YJU2 DPF1 PLAA DPCD DDX20 CDKN1B PTGR1 MRPS12 NGLY1 PI4KB STXBP5 PON2 ALKBH5 COPS7A PRDX6 BRAT1 FASTKD4 PDCD6 APRT UQCRH EHD1 PCMT1 ZYX BOLA2 PTRHD1 ARHGAP1 U2SURP ASH1L CHD3 FABP5 SLK NUP98 NACC1 ETFA ATP23 RTCB MRPL58 UBE2M BUB1B RPA1 XRN2 MTHFD1L GSTZ1 CBARP TRMU NUP50 TRAP1 FBXO2 OXA1L ACSL3 ENOSF1 TOP3A EIF4EBP2 MPST DCTN3 MAD2L1BP MAP2K1 NECTIN2 ACACA PCBP1 PITRM1 GGA2 CRELD2 CNP TAF6 U2AF2 MND1 ZC3H13 SOCS1 SDHAF3 SMARCC1 KIF2C SEC31A ARHGAP21 UTP3 IBA57 HERC2 CPSF6 FLAD1 NUP58 MMRN1 EEFSEC TPRN LMNB1 GPHN NIT1 RBM12B GAB2 ELF2 PARD3 ACAT1 TBC1D2B GMEB2 ZNF250 NHLRC2 STRN MMS19 MAPRE3 MALT1 CHLSN HCFC1 SMARCB1 NOP9 NPEPL1 PLS3 TJAP1 ASPM CEP97 HSP90AA1 PPOX RPA2 PALM3 DNAJC17 TRAPPC4 RPS4X CHD4 WASF2 RANGAP1 RTRAF GTPBP3 SON RAVER2 MED21 STUB1 GTF2I KLHL11 TPX2 DDT SAMM50 ZC3HC1 PSMB2 HSPD1 GAPVD1 U2AF1 SLC39A6 FAM117B GSPT1 PLEKHA5 TSR2 INF2 IGFBP2 ANKRD17 PPP2R5E EFL1 MASTL COPB1 KRT79 RHOT2 KTN1 PHLDB2 BRCA1 PRKDC TLE5 EIF3D PEBP1 PRPF40A CEP350 HK2 RAPGEF6 FAM171A2 DDX46 MED22 COX7C ZC3HAV1L OPTN DDA1 EXOSC4 XPO1 MICU1 AKIRIN2 HAT1 RPL37 MRI1 MKI67 CHEK2 PNP GOT2 SEC13 CHUK GPN3 R3HCC1 TTC28 BPTF COMMD3 AKR1B1 PSMA4 VBP1 MIDEAS ITM2B KCTD20 SSB TCF12 DOK1 TOMM40 RANBP2 TWF2 H3C15 DYNLL1 WDR18 NDUFV1 CDC16 RECQL ISOC2 TRA2B CCDC85B EHMT1 UBE3A DDX39B WDR77 DDX23 NME1 KIN AK2 FTO C1QBP SMAD2 LAS1L GIGYF2 ARF1 CCT6A KPNA2 IK MPRIP PSMD1 EIF3G SRP54 IRF2BP1 KIF5B ADH5 CENPF NDUFAB1 GAPDH EIF3B RPL3 SRP68 COLGALT1 MRPL10 CTNND1 EMSY RNF115 MAPK14 OPA1 LPP CAPNS1 EP400 LRRC20 F8A1 TUFM ZNF615 FDXR KIAA0232 RBM25 HGS SEC24C RECQL5 EEF1G RNF20 KDM5A LIMCH1 EXOC6 CNPY2 ACOT7 GSTK1 FUBP3 RRP1B FOXK1 ARL2 RPL7 RNF34 HSP90AB1 MAP4 NUP37 PHF3 SAE1 WDR73 RPP30 YWHAB STAT3 CBL BUB3 NME3 IFT22 PRORP PURB UBE2D1 DCK TDRKH NANP WAPL PRICKLE1 RPRD2 EIF4G1 RFC4 MTPN KLC4 KIF23 PMS2 TRIM28 PRPF3 TRIR LIMD1 MMADHC TSSC4 MRPL53 NUDC NFS1 GOLGA2 LIMA1 PFN1 HNRNPUL1 CUTA PCMTD2 KIF4A ERH BCAS3 CTPS1 MCCC2 GEMIN8 DDX39A GMPS RNF14 ATG5 SELENOO TCEAL4 CCDC102A EIF5 XRCC5 RPS28 FAM168A OGA ZMYND8 IMPACT SF3B3 MYBL2 SACK1B UBE4B ANP32A MATR3 ADSL CDC27 VPS28 ANXA2 NUP93 EHD4 ANKHD1 STAMBP MRM1 PLIN3 BYSL AKAP8L GRPEL1 UBXN4 ACTR2 IDH3A PFKFB3 ZWINT HDHD3 DNM2 LZTR1 PAIP2 AIMP2 SALL2 NUP85 SRPRB HSPA13 SMARCD1 HSD17B10 TPR GLRX5 CNOT1 CHCHD3 CNN2 CNN3 EIF2B3 MAGEA4 TTC33 DHX9 TACO1 NBR1 CFL1 TDP2 LARP4B GRHPR SYNE1 EIF3J SEC16A SRM DCAF7 NVL LRRC40 WDCP EPC2 TRMT112 CYB5B TENM3 UTP18 NIT2 SART1 HCCS CLTC HMGCL FBXO44 DIXDC1 ELAC2 CTR9 NONO HDGFL2 LYRM7 PGM2L1 ILF3 TTLL12 USP24 ERF ACAA1 SPAST GIGYF1 USP9X AKAP10 MVD DPH3 SS18L1 SLC4A1AP FBL GCLM ELP6 PGAM5 TRMT2A GLOD4 NEURL4 SAPCD2 CPD BOP1 HMGB3 TELO2 IFT81 ZMYM1 AP3D1 ALDOA VDAC3 NFKB1 MFN2 DCP1A RNPEP TMPO CADM4 GRSF1 DBN1 ZFHX4 SORD CCAR2 KIAA1671 ATOX1 ALDH2 RSBN1L C18orf32 UQCRC1 FN3K CAMSAP2 MAP2 EEF1E1 NSL1 DCAF6 LAMB2 PAIP2B AHSA1 PHGDH ZNF561 VDAC2 ANKRD16 KIFBP MYO1C SRSF1 G6PD HACE1 MGME1 PPIL4 GTF2B POLR2B EP300 CAMK2G RPS3 RAD21 HNRNPLL EXOSC6 CUL4B METAP2 ANAPC7 FAF2 ADAT2 ZNF195 AHCY PHB1 PIAS3 POLDIP2 GAK MCL1 TCP1 EEF1A1 SHROOM3 IST1 PRR12 NEDD1 HSPA9 DNAJA1 APEX1 NDC80 PEA15 OTUD6B BAG5 PES1 HPRT1 PRP4K FAM120A ZNF544 HNRNPUL2 SIPA1L1 HNRNPF MGARP AGFG1 ERAL1 BCKDK ZNF609 RPL24 UBE2S XPO5 RUVBL2 ICE1 NOL11 RPL4 KHDRBS1 MVB12B RUFY1 CDC23 IDH2 ALDH1A1 LIN7A SNRNP200 SUGT1 YTHDF2 UBE2L6 TBC1D24 DHX30 GSKIP PDS5A KMT2B OTUD4 WAC FSTL1 CENPH KPNB1 IFT140 PDCD4 PIN1 KDM4A EIF4H COPG1 PRRC2B RPS25 AGPS AFG2A SIN3A PRRC2A TNRC6B TSLIG3A HSPA4L EXOSC5 DTYMK RBBP6 PSMB7 OCLN CDC37 BLOC1S1 USP10 UBA1 TAOK3 APEH COXFA4 TBC1D15 CHMP5 COPS2 ZC3H8 SUPT5H TP53 STIP1 MGA PDF IFT52 NAGA MRPS18B RAI14 XRCC6 EXOC5 CEP55 GDI1 CABIN1 PML LDHB TRMT10C TIPRL CINP ELOB TXN MINPP1 DTNB SAAL1 NAA15 PYGB STRAP SCLY CIAPIN1 PHLDB1 SLFN11 SUN1 VIM VASP OGFR SUGP2 MED15 RRM1 ACAT2 TXLNA MRPS18C SUPT6H YWHAH SMAD4 QKI H3C1 NCKIPSD PCM1 NPEPPS ZNF687 CSTB PPA1 RABEP2 IGF2R DPM3 EIF2S1 DSN1 TRMT1L NUDT15 TTC1 COA7 THAP12 OFD1 RBBP7 SMC3 MCM6 ADPRS GALK1 SNRPF ATE1 IRS1 PMPCA BCAT2 BCCIP ADSS2 RPS14 UNC119B RPL17 PHF6 WDSUB1 PSIP1 MAP2K4 ANXA6 DLD AFG3L2 NDUFA5 KNL1 RPL34 ARFGAP1 BTF3 NDRG3 RABGEF1 ZW10 NUDCD1 MAVS SYMPK PELO WARS1 NOSIP KARS1 COG1 UFC1 CBR1 KLC1 OTUB1 IPO4 CRTC2 BCR DDX1 USP48 HABP4 PAXX PSME3 IPO13 RACK1 SMU1 MAPK1 ATXN2 STK26 RNF126 NAXD ANAPC16 ADAR YRDC MACIR SIRAL1 CLIC5 MED1 ESD CLUH PXN GAB1 PARK7 SERGEF TRMT5 PDLIM5 CCS CIAO3 PPAT PCLAF RPS5 CPSF1 DOCK4 CAPZA2 GLDC PDHB ZC4H2 IARS2 ADD1 ADPGK SERPINB6 LSM14A SRRM2 COQ8B CCT2 CCNH INTS1 PAF1 EIF4A2

Column: oc2c01317_si_004.xlsx-100K_2_sc_p_0_01_2fc-Unnamed_2
Caption: oc2c01317_si_004.xlsx
Genes (6): RNF126 OBI1 MID2 RNF14 LRSAM1 RNF40
